Paper: PMC13318118
Source: Rummagene, which extracts columns of genes from supplementary tables. Genes are given as human symbols even where the study used another organism, and not in the table's order.

Column: jci-136-200522-s205.xlsx-SFig2-SFig_2A
Genes (1423): AAAS, AAK1, ABCA1, ABCF1, ABHD17A, ACOT11, ACOT7, ACP1, ACP6, ACTB, ACTG1, ACTL6A, ACTR2, ACTR3, ADAM12, ADAM23, ADAM8, ADAP1, ADCY7, ADD3, ADGRE5, ADGRG1, ADIPOR2, ADRM1, ADSS2, AFAP1L2, AGFG2, AGPAT5, AHCY, AHNAK, AIDA, AKAP13, AKR1A1, AKR7A2, AKT1, ANAPC11, ANAPC15, ANKRD28, ANKRD9, ANLN, ANP32A, ANP32B, ANP32E, ANXA1, ANXA2, ANXA5, ANXA6, ANXA7, AOAH, AP1M1, AP1S1, AP1S2, AP2M1, AP2S1, APBB2, APEH, APMAP, APOBEC3C, APOBEC3H, APRT, ARHGAP11A, ARHGAP9, ARHGDIB, ARHGEF2, ARHGEF3, ARHGEF39, ARID5B, ARL6IP1, ARL6IP6, ARPC1B, ARPC2, ARPC3, ARPC4, ARPC5, ARPP19, ARRDC2, ASB8, ASF1A, ASF1B, ASPM, ATAD2, ATAD5, ATF3, ATG3, ATOX1, ATP23, ATP2B1, ATP2B4, ATP5F1B, ATP5F1C, ATP5F1D, ATP5IF1, ATP5MC2, ATP5MC3, ATP5PF, ATP5PO, ATXN7L1, AURKA, AURKAIP1, AURKB, AXIN1, BAG1, BARD1, BATF, BAX, BAZ1B, BCAP29, BCL2A1, BCL2L2-PABPN1, BCL9L, BHLHE40, BID, BIN2, BIRC5, BLVRA, BOLA3, BRCA1, BRCA2, BRD7, BRI3BP, BRIP1, BTG2, BTG3, BUB1, BUD31, BZW1, C1GALT1, C1QBP, C1orf35, C1orf56, C4orf46, CA1, CALHM2, CALHM6, CALM1, CALM2, CALM3, CAND1, CAP1, CAPG, CAPN2, CAPRIN1, CAPZA1, CAPZB, CARHSP1, CASP2, CASP8, CASP8AP2, CAST, CBFB, CBX5, CCAR1, CCDC167, CCDC18, CCDC34, CCDC82, CCL5, CCNA2, CCNB1, CCNB2, CCND1, CCNE1, CCNE2, CCNF, CCNJL, CCNL1, CCP110, CCPG1, CCR5, CCR6, CCT2, CCT3, CCT4, CCT5, CCT7, CD160, CD2, CD226, CD244, CD28, CD3G, CD44, CD52, CD63, CD69, CD7, CD74, CD83, CD8A, CD9, CD96, CD99, CDC20, CDC25A, CDC25B, CDC42, CDC42SE1, CDC45, CDC6, CDCA2, CDCA3, CDCA5, CDCA7, CDCA7L, CDCA8, CDK1, CDK19, CDK2, CDK2AP1, CDK2AP2, CDK4, CDK5RAP2, CDKN1A, CDKN2B, CDKN2C, CDKN2D, CDKN3, CEMIP2, CENPA, CENPC, CENPE, CENPF, CENPH, CENPK, CENPL, CENPM, CENPN, CENPS-CORT, CENPT, CENPU, CENPW, CENPX, CEP152, CEP192, CEP295, CEP350, CEP55, CEP85, CERK, CHAF1A, CHCHD1, CHD4, CHEK1, CHRAC1, CIP2A, CISD3, CISH, CKAP2, CKAP2L, CKAP5, CKLF, CKS1B, CKS2, CLEC12A, CLEC2B, CLEC2D, CLIC1, CLIC5, CLINT1, CLSPN, CLTA, CLTB, CMA1, CMAS, CMC2, CNIH4, CNP, CNTRL, CNTROB, COA1, COL5A3, COMMD4, COMT, COPE, COPRS, COPS3, CORO1A, CORO1C, COTL1, COX17, COX20, COX7B, COX8A, CPAP, CPD, CPE, CREM, CRIM1, CRTAM, CRYBG1, CS, CSE1L, CSF1, CSRNP1, CSRP1, CST7, CSTB, CTCF, CTPS1, CTSA, CTSB, CTSW, CX3CR1, CXCR3, CXCR6, CYC1, CYFIP2, CYRIA, CYTH1, DAD1, DAP, DAP3, DAZAP1, DBF4, DBI, DCTN3, DCTPP1, DDB2, DDIT4, DDOST, DDX11, DDX39A, DDX46, DECR1, DENND2D, DEPDC1, DEPDC1B, DERA, DESI2, DGKD, DGKZ, DHRS7, DHX15, DHX9, DIAPH1, DIAPH3, DLGAP5, DNAJC9, DNMT1, DOCK11, DOT1L, DPCD, DPEP2, DPM2, DPP4, DPYSL2, DRC10, DSCC1, DSN1, DSTN, DTL, DTX3, DTYMK, DUS2, DUSP1, DUSP16, DUSP2, DUSP5, DUSP6, DYNC2I2, DYNLL1, DYNLL2, DYNLRB1, E2F1, E2F7, E2F8, EBNA1BP2, EBP, ECT2, EED, EEF1A1, EEF1B2, EEIG1, EFHD2, EGR1, EHD1, EIF1AX, EIF2S2, EIF3A, EIF4A1, EIF4A3, EIF4EBP1, EIF4G2, EIF4H, ELAVL1, ELOB, ELOVL5, EMC8, EMC9, EMP3, ENO1, ENPP4, EOMES, EPB41L2, EPS15, ERCC6L, ERGIC2, ERN1, ERP29, ESCO2, ESPL1, ESYT1, ETFB, ETHE1, ETS2, ETV3, EVL, EWSR1, EXO1, EXOSC8, EZH2, EZR, F2R, FAHD2B, FAM111A, FAM111B, FAM120A, FAM53B, FAM89B, FANCD2, FANCI, FAR1, FBXO5, FBXW7, FCER1G, FCRL6, FGL2, FGR, FIBP, FKBP1A, FKBP3, FLII, FLNA, FN3KRP, FOS, FOSB, FOSL2, FOXM1, FRMD4B, FUBP1, FUOM, FXYD5, FYB1, G3BP2, G6PD, GADD45A, GADD45B, GALC, GAPDH, GAS2L3, GDE1, GDI2, GEN1, GET4, GFI1, GGH, GIMAP6, GIMAP7, GINS1, GINS2, GLIPR2, GLRX, GLRX3, GLRX5, GMCL1, GMIP, GMNN, GMPS, GNAI2, GNAI3, GNAS, GNB2, GNLY, GOLGA4, GON7, GOT2, GPR153, GPR65, GPX4, GRAP2, GSN, GSPT1, GSTK1, GSTP1, GTF2F2, GTF3C1, GTF3C6, GTSE1, GZMA, GZMB, GZMK, H1-4, H1-5, H2AC14, H2AC20, H2AC7, H2AJ, H2AZ1, H2AZ2, H2BC9, H3C15, HACD4, HADHA, HAT1, HCFC1, HDAC2, HDGF, HEBP2, HELLS, HERPUD2, HIF1A, HINT2, HIRIP3, HJURP, HLA-DPA1, HLA-DRA, HMG20B, HMGB1, HMGB2, HMGB3, HMGN5, HMGXB4, HMMR, HNRNPA1, HNRNPA2B1, HNRNPAB, HNRNPC, HNRNPD, HNRNPL, HNRNPM, HNRNPR, HNRNPU, HNRNPUL1, HOOK3, HOPX, HP1BP3, HPF1, HSP90AA1, HSP90B1, HSPA13, HSPA14, HSPA8, HSPD1, HTATSF1, ICAM2, ID2, ID3, IDH2, IER2, IER3, IFI16, IFI27, IFI27L2, IFI30, IFIT1, IFNGR1, IFNGR2, IKZF1, IKZF2, IKZF3, IL16, IL18, IL18R1, IL18RAP, IL2RB, IL7, IL7R, ILF3, ILRUN, IMMP1L, IMMT, INCENP, ING2, INPP4A, IPO5, IPO9, IQGAP1, IQGAP2, IRF4, IRF8, ISCA1, ISG15, ITGA1, ITGA4, ITGA6, ITGAD, ITGAM, ITGB1, ITGB1BP1, ITGB2, ITGB3BP, ITGB7, ITK, ITM2A, ITM2C, JAKMIP2, JAML, JKAMP, JPT1, JUNB, KARS1, KATNBL1, KDM6B, KIF11, KIF14, KIF15, KIF18A, KIF18B, KIF20A, KIF20B, KIF22, KIF23, KIF2C, KIF4A, KIF5B, KIFC1, KLF3, KLF6, KLHDC3, KLRB1, KLRC1, KLRD1, KLRF1, KLRG1, KMT5A, KNL1, KNTC1, KPNA2, KPNA3, KPNB1, LAG3, LAGE3, LAP3, LAPTM5, LARP7, LAT, LAT2, LBH, LBR, LCP1, LDAF1, LDHB, LEPROTL1, LFNG, LGALS3, LIG1, LIN54, LITAF, LMF2, LMNA, LMNB1, LMNB2, LMO4, LRPPRC, LRRC42, LRRC8A, LRRC8C, LRRFIP1, LSM2, LSM3, LSM4, LSM5, LSM6, LSM7, LSM8, LSP1, LST1, LTB, LY6E, LYAR, LYN, LYST, MACF1, MACROH2A1, MAD2L1, MAD2L2, MADD, MAGOH, MAP1LC3A, MAP3K1, MAPK1, MAPK3, MAPRE1, MAST3, MAST4, MASTL, MAT2A, MATK, MAZ, MCM10, MCM2, MCM3, MCM4, MCM5, MCM6, MCM7, MCMBP, MCTS1, MCUB, MDH1, MDH2, MED30, MELK, METAP2, METRNL, MFF, MFHAS1, MFNG, MGME1, MGST3, MIF, MIS18A, MIS18BP1, MKI67, MMS22L, MOB2, MPC2, MPDU1, MRPL12, MRPL13, MRPL14, MRPL18, MRPL20, MRPL22, MRPL27, MRPL28, MRPL42, MRPL47, MRPL51, MRPL52, MRPL55, MRPL9, MRPS11, MRPS12, MRPS14, MRPS15, MRPS16, MRPS18C, MRPS24, MSH2, MSH6, MSN, MT1F, MT3, MTA2, MTCH2, MTFR2, MTHFD1, MTHFD2, MTPN, MXD3, MXD4, MXI1, MYBL2, MYC, MYCBP2, MYH9, MYO1G, MYRF, MZT1, NAA10, NAA38, NAA50, NAAA, NABP1, NANS, NAP1L1, NARS1, NASP, NCAPD2, NCAPD3, NCAPG, NCAPG2, NCAPH, NCAPH2, NCR3, NDC80, NDUFA1, NDUFA10, NDUFA11, NDUFA12, NDUFA13, NDUFA2, NDUFA9, NDUFAB1, NDUFB10, NDUFB4, NDUFB6, NDUFB7, NDUFB9, NDUFC2, NDUFS3, NDUFS5, NDUFS6, NDUFS7, NDUFS8, NDUFV1, NEDD9, NEIL3, NEK2, NELFE, NFATC2, NFKB1, NFKBIA, NFKBIZ, NHERF1, NHP2, NHSL2, NIPSNAP2, NISCH, NKG7, NNT, NONO, NOP56, NOP58, NOSIP, NR1D1, NR3C1, NR4A1, NR4A2, NRIP1, NRM, NRROS, NSD2, NSMCE4A, NSUN6, NT5DC2, NTAN1, NUCB2, NUCKS1, NUCLEOLIN, NUDC, NUDT1, NUDT11, NUDT21, NUF2, NUP107, NUP155, NUP205, NUP210, NUP37, NUP88, NUTF2, OAZ1, ODF2, OLA1, ORAI1, ORC1, ORC6, OSBPL11, OSBPL8, OSTF1, OTUD5, P4HB, PA2G4, PAFAH1B3, PAGR1, PARK7, PARP1, PARPBP, PARVG, PBDC1, PBK, PBRM1, PBX3, PBXIP1, PCBD2, PCBP2, PCDH1, PCNA, PCNT, PDCD1, PDCD4, PDCD5, PDE4A, PDE4B, PDE7A, PDGFRB, PDIA4, PDLIM7, PDS5B, PDZD11, PDZD4, PECAM1, PELO, PER1, PERP, PFDN6, PFKL, PFN1, PGAM1, PGK1, PGLS, PGP, PHF19, PHF5A, PHPT1, PICALM, PIDD1, PIK3AP1, PIM1, PKMYT1, PLAAT3, PLAC8, PLCG2, PLCL2, PLEC, PLEK, PLEKHA1, PLEKHG3, PLK1, PLK4, PLP2, PLSCR3, PLXNC1, PMVK, PNN, POC1A, POLA1, POLD1, POLD2, POLE3, POLQ, POLR2B, POLR2G, POLR2I, POLR3K, POMP, PPA1, PPDPF, PPIA, PPIG, PPIL1, PPM1G, PPP1CA, PPP1CC, PPP1R10, PPP1R12A, PPP1R15A, PPP2CA, PPP2R3B, PPP2R3C, PPP3CA, PPP3CC, PPP4C, PRC1, PRDM1, PRDX1, PRDX3, PRELID1, PRF1, PRKACB, PRKDC, PRMT2, PRMT9, PRPF40A, PRPSAP1, PRR11, PRR5, PRR5L, PRRC2A, PRSS57, PSIP1, PSMA1, PSMA2, PSMA3, PSMA4, PSMA5, PSMA6, PSMA7, PSMB1, PSMB2, PSMB3, PSMB4, PSMB6, PSMB7, PSMB8, PSMB9, PSMC1, PSMC3, PSMD1, PSMD13, PSMD14, PSMD2, PSMD4, PSMD7, PSMD9, PSME2, PSTPIP1, PTBP1, PTMA, PTP4A2, PTPA, PTPMT1, PTPN12, PTPN22, PTPN4, PTPN6, PTTG1, PTTG1IP, PXN, PYCARD, PYGB, RAB11A, RAB11FIP1, RAB24, RAB27A, RAB5IF, RAB8A, RABAC1, RABL6, RAC1, RAC2, RACGAP1, RAD21, RAD23A, RAD51, RAD51AP1, RAD51C, RAD54L, RALY, RAN, RANBP1, RANGAP1, RANGRF, RAP1B, RAPGEF2, RASA3, RASGRP2, RB1, RBBP4, RBBP7, RBBP8, RBM17, RBM25, RBM3, RBM8A, RBMX, RBPJ, RBX1, RCC2, RDH5, RDM1, RECQL, REEP4, REEP5, RESF1, RETREG2, REXO2, RFC1, RFC2, RFC3, RFC4, RFWD3, RGCC, RGS1, RGS2, RGS9, RHEB, RHOBTB3, RHOC, RHOF, RIF1, RIPOR2, RNASEH2A, RNF11, RNF149, RNF44, RNH1, RNPS1, ROMO1, RORA, RORC, RPA2, RPL10A, RPL22L1, RPL5, RPLP0, RPN2, RPS12, RPS15A, RPS19, RPS20, RPS27L, RPS6KA1, RPS8, RPSA, RRM1, RRM2, RRN3, RRP7A, RSRC1, RTN3, RTRAF, RUNX2, RUNX3, S100A10, S100A4, SAC3D1, SACK1D, SAE1, SAMD1, SAMSN1, SAPCD2, SAR1A, SASS6, SAT1, SATB1, SCML4, SCP2, SDF2L1, SEC61G, SELENOT, SEMA3G, SEMA4D, SEPTIN11, SEPTIN6, SEPTIN7, SEPTIN9, SERBP1, SERP1, SERPINA1, SERPINB1, SERPINB6, SERPINB9, SESN1, SETD7, SF3B3, SF3B4, SF3B6, SFPQ, SFXN3, SGO1, SGO2, SH2D1A, SH2D1B, SH2D2A, SH3BGRL, SH3BGRL3, SH3BP5, SHCBP1, SHISA5, SHKBP1, SHMT2, SIGIRR, SIRPG, SIT1, SIVA1, SKA1, SKA2, SKAP2, SLAMF1, SLBP, SLC15A4, SLC1A4, SLC20A1, SLC25A10, SLC25A11, SLC25A24, SLC25A3, SLC25A4, SLC25A5, SLC29A1, SLC2A14, SLC43A3, SLC4A7, SLC71A2, SLC7A1, SLCO3A1, SLCO4C1, SLFN5, SLIRP, SLK, SMARCB1, SMARCC1, SMC1A, SMC2, SMC3, SMC4, SMC6, SMS, SNF8, SNRK, SNRNP200, SNRNP25, SNRNP40, SNRPA, SNRPA1, SNRPB, SNRPC, SNRPD1, SNRPD3, SNRPG, SNX18, SNX30, SNX5, SORL1, SPAG5, SPATS2L, SPC25, SPCS3, SPDL1, SPG21, SPTBN1, SPTSSA, SQSTM1, SRGN, SRI, SRP9, SRRM1, SRRT, SRSF1, SRSF10, SRSF2, SRSF3, SRSF4, SRSF7, SRSF9, SSBP1, SSBP4, SSNA1, SSR3, SSRP1, ST8SIA4, STAG1, STAG2, STARD7, STAT4, STIL, STK17A, STK17B, STK24, STK38, STK39, STMN1, STMP1, STOM, STOML2, STT3A, STX10, SUB1, SUMO3, SUN2, SUPT16H, SUPT4H1, SUSD3, SUZ12, SYK, SYNE1, SYNE2, SYTL3, TACC1, TACC3, TAF15, TAGLN2, TALDO1, TBC1D10C, TBCB, TBX21, TCERG1, TCF19, TCF7, TCIRG1, TCP1, TECR, TEDC2, TENT5A, TESC, TET1, TEX264, TEX30, TFDP1, TGFB1, TGFBR3, THOC6, THRAP3, THY1, TICRR, TIGIT, TIMM10, TIMP1, TIPIN, TIPRL, TLE5, TLN1, TMBIM6, TMCC3, TMEM109, TMEM14A, TMEM14C, TMEM156, TMEM160, TMEM243, TMEM263, TMEM43, TMEM50A, TMEM71, TMEM97, TMOD3, TMPO, TMSB10, TNF, TNFAIP3, TNFRSF1B, TNFRSF25, TNFSF13B, TOMM5, TONSL, TOP2A, TOPBP1, TP53I13, TPM3, TPM4, TPR, TPRKB, TPST2, TPT1, TPX2, TRA2B, TRAPPC1, TRAPPC3, TRAPPC6A, TRIAP1, TRIM28, TRIP13, TRNAU1AP, TROAP, TSC22D3, TSPAN13, TSPAN14, TSPAN2, TSPAN32, TSPO, TTC3, TTK, TUBA1B, TUBA1C, TUBA4A, TUBB2B, TUBB4B, TUBG1, TUFM, TXN2, TXNDC17, TXNDC5, TXNIP, TXNL4A, TXNRD1, TYMS, TYROBP, UBA2, UBALD2, UBAP2, UBB, UBE2A, UBE2C, UBE2D2, UBE2I, UBE2L3, UBE2N, UBE2S, UBE2T, UBL3, UBL4A, UBR7, UCHL5, UCP2, UFD1, UGCG, UHRF1, ULK2, UQCC2, UQCRB, UQCRC1, UQCRQ, USP1, USP14, USP28, VANGL1, VAV3, VDAC1, VDAC2, VDAC3, VIM, VOPP1, VPS29, VPS35, VRK1, VSIR, WASF2, WDHD1, WDR1, WDR62, WIPF1, WNK1, WSB1, XPO1, XRCC5, XRCC6, YBX1, YEATS4, YIF1B, YWHAB, YWHAE, YWHAH, YWHAZ, ZBTB16, ZBTB38, ZC3H12A, ZDHHC12, ZEB2, ZFP36, ZFP36L2, ZGRF1, ZNF207, ZNF331, ZNF367, ZNF683, ZNF831, ZNF93, ZWILCH, ZWINT, ZYX
